Source: Rummagene, which extracts columns of genes from supplementary tables. Genes are given as human symbols even where the study used another organism, and not in the table's order.

Genes (8): EGLN2 IL6 ENO2 S100B HIF1AN S100A10 MMP9 VEGFA
Column: fphar-13-825842.nxml--Protein
Caption: **Table 3**  IS-related human proteins targeted by CR, based on the metabolomic data by CRs (retrieved from the HMDB Canadian Database System)S100BFIH-1VEGFAC1qS100A10VimentinPHD1NSEMMP9IL-1B (catabolin)TNF-a (cachectin)IL-6

Paper: PMC9388830
